Gene lists read by software from the paper's tables and supplementary files (Rummagene). Names were converted to human gene symbols, whatever the organism studied; row order is not kept.

Genes (688): ITPKB FLT3LG GCLC GDAP2 LPGAT1 GMNN ICOS GABARAPL2 GOLT1B IFNAR1 MAX GART IL7R IKZF2 IL3RA LMNA KIF3C GFM2 HEMK1 GFI1 NUCKS1 IFFO1 GADD45GIP1 FBXO22 GPR137B SLC16A4 HLA-DOB IGF2R GIT1 HGSNAT FHL2 IRF4 KSR1 KCTD9 MECR IFI27L2 LRRC23 HS3ST3B1 FBXW4 GDPD1 TEX2 GRSF1 SGK1 FGD4 IFIT2 NHP2 MEST HEATR5A KIF14 FXYD7 IL2RG NDRG4 INTS2 HS6ST1 GALNT12 GLRX2 HEATR6 HTR2B MAP3K8 GPR34 IFT140 GGACT NDUFA7 IRAK1BP1 KBTBD11 PDE9A NREP IFNLR1 GAMT KCTD13 NFIA TSLIG3B HNRNPH3 GALNT3 GFOD1 MICU3 GPR183 GPATCH2 GGH FGD2 IDH3A GPCPD1 HAGH MED29 LARP4B LENG1 FGL2 FAM234A ITFG2 GALC CHCHD1 G3BP2 NDC80 LYST GEMIN6 GLCE ISCA2 ID1 SCML2 HSF5 FASLG GRAMD2B PSME2 HLA-DRB1 IQGAP2 HNRNPA0 HAUS4 MTHFR ISYNA1 STRN3 GAL3ST4 GANC ITCH GOLGA5 MCUB KAT7 ICMT HIRIP3 JAK3 SENP8 IFITM1 HSBP1L1 INTS4 HLA-G LYSMD2 IL2RA FBXO3 GPR65 GLMN HUWE1 LRRC8A MEGF6 METTL2B GPAA1 KANSL2 GPR132 HECW2 HYOU1 FPGT HCLS1 HIVEP2 POLRMT GAREM2 HDHD5 MPP1 HAUS8 HNRNPLL FAM120B ITGB1BP1 EXOC3 EXO1 SPCS2 EFHD2 SLC44A4 SAMHD1 GNB4 LAT2 HOMER1 IL4R KDM4A KEAP1 FGFR1OP2 SLC9A5 HSBP1 FYTTD1 GALNT2 NKX2-5 EMC3 GRHL1 FUT8 LCP2 FLII GOLGA7 FNTB ITGAE HSD17B7 MPZL3 FMNL3 EIF4EBP1 FDPS GADD45A FDX1 IKBKE RAD9A GNG2 LIMD1 HNRNPC IDS JAK1 MCTP1 MDM4 FAM209A INSR GNAQ MEF2D GZMK LDLR GPX7 GIMAP4 LST1 GCNA IRAK4 KIF21A SHMT2 INSL6 IGHMBP2 KIFC3 FIGNL1 IRGM HAT1 GMPPB PLPPR2 KCTD2 GAS1 HBEGF HPF1 HNRNPM FLI1 IFIH1 IKZF4 GRK6 RHOH GSAP GYG1 IL2RB HDAC6 EIF2AK3 HK2 JARID2 JADE2 LSR METTL1 GIMAP1 GDPD3 GPR174 ICAM1 HSPE1 HSCB HSPD1 HNRNPA1 FLNA GFM1 LYRM2 ZNF607 HELZ2 DENND5A EMG1 GTF2I KIAA0753 LY96 SPATA7 GOLGA2 MAPK1IP1L LONP2 LLGL2 LILRB3 MRPS26 LSM5 NDUFS8 HLA-A GNE KIDINS220 MAGT1 LUC7L GPR3 LDB1 IQCK JADE1 FAM53C IARS2 LCOR HIF1A ERG28 EIF2AK2 HYPK HCAR3 FES EZH2 ING4 MRFAP1 PTOV1 DSTN IL6ST METTL9 GDI2 ITSN2 KDM2A FBXO27 SLC9A8 GIMAP8 ESRRA IRF7 KHNYN IFI44 HLA-DOA KLF9 FHL1 LPCAT1 MAML2 GRPEL2 GLUD1 HAUS1 HSPA5 HEXA GLIPR2 IFRD1 GPS1 FMR1 JAG2 GZMH IL17RA MRPS22 TMLHE FASTKD3 HPGDS GRAMD1B NSD2 ITGAM IER3 IQCB1 IFITM3 IPO4 IER5 FKBP3 GNPDA2 GMPR2 KCNN4 GBP4 HDHD3 GSS GRPEL1 GNGT2 ILK GPD1L IKZF1 RTN4R GNPAT IFIT1 HAUS7 METTL8 PUDP FKBP2 IL18RAP GABARAPL1 KRABD3 HACL1 GOSR1 LANCL1 ERCC5 JUP IGSF9B KBTBD2 IL6R GHITM LRRC40 FCGR2A GPSM2 MFNG GSTO1 MICU1 HLA-B GPSM3 HLTF GUF1 GRAP TSC22D3 FZD6 SLC8A1 IL21R IZUMO4 MTUS1 FOSL2 SEL1L3 HMGXB4 IQSEC1 ENTPD1 KYAT3 GMDS ECHDC2 IRF1 MAP3K1 SCN8A GZMB HIPK1 IPCEF1 FCGRT MFSD1 IMPDH2 FLCN NET1 MCFD2 NPC2 FBXL8 LDHB KTI12 MAP1S MDN1 HNRNPA2B1 GPR82 SMURF1 FRS3 HSD17B11 KIR3DL1 HLCS HEMGN UPK3B PGBD4 GZMA GKAP1 LPAR2 GIMAP6 LY86 HSP90AB1 IER5L IRF2BPL GIGYF2 INO80E MAP2K3 GADD45G GPI GPHRB OVGP1 LMAN1 FURIN IDH2 GALM CREBL2 PLXNA4 FLOT1 IMMT HSD11B1 GNLY INO80C KCNH2 GGCT GPR107 HIC1 FUCA2 GLB1 FRMD4A S1PR2 KCTD3 ING3 HOOK3 KLF7 LTBP2 MORN1 PLGRKT LGR4 PARG GGA1 FSCN1 MCAT GPHN RAPSN HMGN5 FAH KMT2A FANCA GPRIN3 GOLM1 LITAF HEG1 KIF1C PAQR6 KLF2 HMGXB3 KLB KMT2C RIPOR3 GALNT10 NECTIN3 GINS2 MAGED2 HPS6 DHRS1 SNED1 TNFRSF19 IL1B GATB IMP3 ITGAX NEDD9 PRR22 KLHL22 GDPD5 ING2 IFNG P4HB FOCAD RERE JMY SH2D1A GORASP2 HADHB DDAH2 LUC7L3 NDUFA11 FOS ITSN1 KIF4A HDDC3 MRPS16 GGT1 LAG3 HERC1 NUDT18 GMEB2 HMGB2 JOSD1 GPX1 GINS3 GAB2 IRAK1 GOLGA8B HDAC5 MED13L HMGN3 GLA IDUA HID1 METRN PRAM1 OXER1 FAM117A MPV17 ID2 KLF10 TSLIG3A ZGLP1 GUSB CYTIP GRK5 INPP5D PLEKHO1 INPP5A GLIS3 HKDC1 GNAI2 MCOLN2 GTSE1 FANCL LIMA1 GLRX3 PM20D1 GCSH IPO9 GPAM HILPDA HNRNPA3 HABP4 IL1RN IRS2 RAB27B HACL2 IPPK GUK1 LRPPRC LAMA5 FRMD6 IRAK2 LRRN3 HAPLN3 GRN GORAB NINL ILF3 GRB2 GTF3C6 POFUT4 IER2 PTGES2 FBXL17 POU5F2 MAP2K6 FOXN3 KRAS HOOK1 ING1 DNAJC1 GEM CLU MRPS2 GNPTAB IFI30 G6PC3 HAVCR1 KMT2D HERC3 HMGB1 HMGCR GATA3 TNFSF14 IGFBP7 HAUS3 GCLM HIC2 GCAT SNF8 ICAM3 HIGD2A JAM3 DAD1 LARS2 CSNK1G3 IFT46 MTA1 HMMR GFER ICA1 MAN2A2 MAF HNRNPH1 GIMAP5 JUNB LYZ HSP90B1 INPP5K HMGCS1 IGBP1 MGAT5 KIAA0513 LMBR1 IFT172 GTF2H4 GAPDH KCNA3 RPL35 HNRNPU LETMD1 HSDL2 HSD17B8 GEMIN5 GNA12 IRF2BP2 IFI35 P2RX1 GLRX HOXB2 INO80D GSPT1 ITGB3BP HPS3 ZNF391 GLMP KLRG1 IL10RB RASGRP2 DEK CNNM4 LGALS4 MKS1 GCH1 GTF2E1 LYSMD1 FUBP1 ITGB2 LAIR1 HBG2 GTPBP8 LILRB4 ZFR2 RBM47 IRF5 KHDC1 MARS2 HPCAL1 IFI27 KDM6A CHURC1 GPN3 GNS GOT2 MAP4K1 IL1RAP GPX4 GRAMD4 GBP1 EPS8 ENTPD7 GPRASP1 HDAC1 INTS14 EXOC6B MED1 RSPH4A GALNT7 ESPL1
Column: BLOODA_ADV-2025-015894-mmc3.xlsx-Gene_Sets-Unnamed_63

Genes (688): NT5DC3 GEMIN8 PPFIA1 GNG10 RNASE2 KPNA6 ITM2A LPAR3 LONP1 CISD1 KIAA1958 DHRS1 LEPROT GBA2 LTA4H KHK PAFAH1B1 ICA1 HLA-A IRF8 IDS ERRFI1 MEI1 KCNQ1 MAGED1 GNG5 IFRD1 GLS KLHL11 ELL2 SLC25A3 ITIH4 IQCE SAMSN1 ITGB1 LMO4 IRS2 ID2 MCOLN2 GMNN HTT JARID2 LTBP4 HIVEP2 IFI35 HBEGF ERGIC3 IGFBP4 JRK GRIPAP1 NFIL3 GPR137B FNTA FNBP1L HARBI1 ICE2 GBP2 FAM91A1 GTF2A2 RAB30 HRH2 IKZF2 HSPE1 LAMP1 IER2 ING4 MOAP1 GAS7 MYH9 HSPB1 IDH3A IRF2BPL LAPTM5 GRAMD1B GAPVD1 FLCN HOOK2 HDHD5 FEN1 FANCM SRC FANCL EDEM1 ITGA4 GLOD4 IFNGR1 GLRX2 LPP MCF2 GNS GOLM1 INPP5B HLA-B HIPK1 LY9 KCNAB1 HPGD MAP4K4 GCNT2 LMNA IKBKG IRF6 ERMP1 GATB GPM6B GPR19 FAU IDE SHISAL2A SP110 FARS2 GMEB2 MGAT1 KIZ GRK6 METTL1 METAP1 HSD17B4 MCM6 MAGIX LSM11 LDHA IMMP1L LCP1 GABPB1 KAT7 HIGD2A NEFL IP6K1 GADD45B GNMT MTFMT ENTPD1 GNGT2 GGH HEATR3 DTL LMNB1 MUC1 HACL1 KAT2A GSAP MAMLD1 HIP1 HELLS LSM4 GRINA GMDS KCTD9 GALNT1 KLRD1 GCA HCK HERC6 MAP3K8 NFKB1 GDPD5 HLA-DOB HNRNPA3 GPR65 LLGL1 FUT8 HPCAL1 DACT1 RABAC1 NAGA HTATIP2 KRT2 GTF2IRD2 KBTBD11 GATAD1 NFATC1 HNRNPLL LEF1 MLH1 INTS14 PTPN18 LRPPRC HYKK DSCC1 HS2ST1 IFT74 INSR HCFC1 GALK1 IRF2BP2 KTI12 LAMA5 HDAC2 IFIT2 ETS2 GZMB GCSH HK1 RAB5C GNLY HSF5 GSDMD METTL21A FRAT1 TSLIG3C SH3RF3 NIPBL GLB1 ZNF70 NR1D1 INTS1 GLRX PHLDA2 IMMP2L HLA-F HSPA6 GPR82 HIC1 KLF5 HAL GNAQ IL7R FKBP5 KLHDC1 SCPEP1 HEG1 HTRA2 IDH2 GRPEL2 FRMD4B GSTK1 METAP1D MOB3A HPCAL4 LSP1 GOLGA5 IGF2R LPCAT1 RNF10 GPAT3 HAUS7 EPAS1 KCNH2 ING5 GEN1 GCAT GTF2H2 SPINK2 FYN HSD11B1 HSPA5 MATN1 KPNA1 PCED1B HLF GALNT11 RMP64 GLMN GBE1 PEX5 PPL KIT LZTS3 SH3PXD2A HCCS HACD3 MAP3K14 HDAC5 GRB10 MAST4 KIF11 IL17A GDE1 IL1RN LIMK1 IQGAP2 LAMP3 GLG1 GNG2 LY75 GPATCH4 HDAC1 HNRNPA2B1 ITPKB GMIP OCEL1 HNRNPA0 FTSJ3 GIT1 IFI44L RGS3 ITGAV FIBP MRPS18A HYOU1 IDUA MCEMP1 GTF3A LDHB HS3ST3B1 KRT18 FLOT1 HECA HPS6 KDM1A GMEB1 MEST TNF LRRN3 SLC22A23 ITK GALE MTFR1 HOPX GGA2 HCFC2 GRSF1 FAM174B GOLT1B DNAJC15 HNRNPH1 SGMS2 FAM89B HPGDS RALA FGL2 IFT52 MORN4 JMJD6 ICOS HIVEP3 GAS6 EIF3A FXN GHITM GPR25 ITPKC IL6ST KHSRP ITGAE FNDC3B IDH3B IGFBP7 ITPR3 FOSB GRN HSPBP1 IFI44 KDM5B GIPC1 GABARAP ITFG1 MAST3 IRAK2 TSNARE1 MICU1 HSP90AB1 HLTF JUNB GRB2 IL20RB KLF4 LZTS1 ZNF100 KRT1 EML3 FBXO36 GALC GOSR1 LANCL2 GMFB PMVK IMMT INO80C LPIN1 IRF7 FOXJ2 ISG20 IRF1 GFER GPA33 ZC3H10 ING1 ZNF48 PXDN IPO11 GPD2 SHISA2 KLHL21 GTPBP2 HAUS5 HGSNAT SSX2IP LDOC1 HSD17B7 FN3KRP BACH2 TOLLIP MAP2K6 HES1 ETNK1 MGRN1 LMAN2L IRS1 IPO9 HNRNPUL2 G2E3 PDHB ID3 GRHL1 HNRNPA1L2 RGMB IRAK3 COG1 IRAK1 MAP3K1 JCHAIN NKG7 LYRM1 PDS5B ICMT IER3 HMCES FBF1 FAR1 KDELR3 INO80E HUWE1 GPN3 KDM3A IL3RA FH PRIM1 GALT ESD GNA15 PARP11 IGSF8 IBTK ITGB7 FNIP1 GABARAPL2 PPARGC1B MUTYH MAP1LC3A FNBP1 GPAT4 HNRNPAB HAT1 GPX4 HLA-DQA1 HES6 LRBA GLIPR1 HSD17B8 HRAS DEPTOR MCTP1 HNRNPF KCTD11 HERC2 MCUR1 ICAM1 KCTD12 RHOB FABP5 EEF2 ITGAM HLA-DMB FOXO3 GRAP GABARAPL1 GUCD1 SCARF2 IFT80 METRNL KLC4 GMFG FGD6 LGMN HDAC3 KDM5D HELZ KCNA3 GM2A GALNT2 ITPRIP HOOK1 FOXO4 GMPPB MRPL32 GOT1 LMBR1L MRPS6 HNRNPH2 IL10 GIMAP4 GNA13 FBXO45 GAB2 GRAP2 GLMP IFIT3 ETHE1 GSN HIPK3 GZMA KDM4A MAPK1 HDDC3 LFNG HINT2 LARS2 POFUT4 GPX7 IMP4 JUN IL4R RPL37A LRRC8A HAUS1 GYG1 PCBP4 IL4I1 CSTB IL2RA MAML2 GCNT1 GFI1 MAU2 MRNIP HAX1 JMJD1C GPR18 GPRIN3 MMEL1 IKBKE LBH HPRT1 HAUS6 GK MGST1 GCLC GFM1 LRRC63 NPTX1 HADH HNRNPD IL15RA NUDT22 IREB2 KDSR IKZF1 GALNT12 GFOD1 GRAMD4 MICU2 IRF9 HAUS4 HEATR5B GRWD1 GEM HAUS2 KRT72 HLA-DRB1 MIS18A RBAK KMT2A SLC9A8 GCN1 FXR1 IFNAR2 QTMAN ISOC1 ST6GALNAC1 GPR171 NUDCD2 PPCS GTPBP4 NDUFA7 GPX1 IL18BP IFT81 TSSC4 KLHL12 GLCCI1 GTF2I MAGOHB MBNL3 IL21R HIGD1A IFRD2 IL2RG GPBAR1 IFT57 GPR174 IGF1R GPR183 SPATS2L IL6R ITGA6 IL10RA HIF1A EIF4EBP2 GRAMD2B HDAC11 HSBP1 MAP3K5 GAR1 GADD45G SMYD5 LAG3 ITGA2 FBXL8 FKBP2 LIPT1 FANCF IMPACT MFGE8 GSTM3 KCNAB2 FCGR2B POU2F2 TFDP2 KLHL20 GNPNAT1 GP6 LILRA6 NKX2-5 HOXB2 NINJ1 GPI GPR34 LGALS3BP GBP4 LPXN HCST IL24 IDI1 SMAD1 HERC1 HOOK3 CTSV FKBP1A LAS1L NTMT1 GNPDA1 GLRX3 KLF13 TBK1 ISYNA1 IFT22 MANSC1 LAP3 DDA1 HOMER1 MBD3 IL17RB KLHL27 GMPS FIGNL1 SKI ISY1 LDLRAP1 GSR IL16 CHD9 SLAMF7 LIX1L GTF2F2 MPPE1 METAP2 MLX GPRASP2 KLHDC7B JOSD1 GPM6A GAS2 HJURP HIVEP1 GEMIN2 GINM1 FLT3 HERC4 MAP2K7 GPS2 PMEPA1 KTN1 PUS7L HLA-E COA3 MYO16
Column: BLOODA_ADV-2025-015894-mmc3.xlsx-Gene_Sets-Unnamed_64

Genes (689): IFT140 LPAR2 LIG1 KYAT3 COIL FYTTD1 HIP1 GRK4 KLF7 GUSB IFFO2 LATS1 G6PD LRP10 FXYD5 LPIN2 GTF2A2 MYBL2 LGALS3BP TCERG1 KHNYN HILPDA GNPDA2 FECH ITK GSE1 GCSAM RRS1 COMMD5 GTF2I LMO4 MAF JMJD4 GPR108 STK31 IFI27 GPR137B GPAT4 HK2 GALNT12 MPZL2 GRK3 NENF LARP4 IGF2R G0S2 IMP3 KIDINS220 KCTD9 IRS2 HOMER2 ENPP3 HTATIP2 HSD17B11 HDGF GMFG IFIH1 LIG3 RNF145 MSL2 GFM1 PSMA8 GBP3 GMFB GZMM MAPK8IP3 LCOR GUK1 FCGRT KIAA0930 OXCT1 GMPPB IER3 MPRIP SLFNL1 INTS6L IL2RB SMAP2 ICOS FGR IL11RA IRAK1 UPP1 NLRC4 GRSF1 MYEF2 HGSNAT LAP3 GLE1 NOP2 GBP1 GPATCH2 PI4KB ITGA4 GSTK1 HNRNPL GSTM3 EIF4E3 GOLT1B GPBAR1 HSCB GALNT11 MOGS MAP9 OTUD3 NF1 ITM2A GRAP2 ITPK1 KCNK12 MED24 LONP2 LRRC59 GABARAPL1 FBXO34 MKRN3 HDAC3 GPI MEA1 IPO7 DHX58 JAK1 SETD2 ERLIN1 ISG15 ISOC1 GTF2H2 IL3RA FCGR2B JMJD8 GSTO1 LIPC TPCN1 SLC25A53 SAP30BP GLT8D1 KXD1 MED14 PDE12 REG4 IFI44 MORN3 ITGA6 SLC2A3 IL21R HES6 MORN2 GADD45A IGBP1 LGALS1 MCM4 RFNG GRAMD2B SLC35F3 SPAG4 MAST4 KLHDC10 GAPDH IKZF5 ZNF548 KLHL29 GPHRB GZMK MROH1 ITGAM HMGB2 FYCO1 QTMAN GNG10 HNRNPLL IDUA IL6ST HOOK1 KCNQ1 MAP3K8 NAA40 LRP8 ERAL1 DAD1 IFIT5 IGF1R ITPR2 METTL21A LRRC2 FIBP NDUFB5 HS3ST3B1 ITPR3 MDFIC IFT80 INCA1 HM13 MACROD1 MAVS MYO3B GIMAP4 GBP2 GPX3 GPT2 LYRM9 IPCEF1 FHOD1 MLLT1 KCTD18 HSPA8 KBTBD2 GBP4 KLHL6 EIF4B HERPUD1 HSPA1B KAT5 GGA3 IL17RB SV2A KHDRBS1 IRS1 GEM ISCA1 IKBKG IL4R FAM241A FUCA2 MTMR12 LTA RFFL JUNB PPP2R5B KLHL32 HLA-E PAFAH1B2 NLRP3 MYO1C MAN1A2 HBP1 LRRCC1 IGF2BP3 IPO9 MRC1 GPATCH1 GATA3 HPS1 KCTD17 HLTF KAT6A IL15 JADE1 GNPAT IL10 IL2RG GALNT2 KLF11 KSR1 KNL1 LCK MAP4K1 IFFO1 HINT1 KIF20A SPCS2 GTPBP6 KCTD7 THBD IL4I1 LMBR1L HBS1L FH PECAM1 GLIPR2 RAD51B GAPVD1 GPR160 RNF213 HEXB HSD11B1 LAG3 ITM2C MDM4 GNB4 KEAP1 HNRNPH1 ITGB2 GGH IKBIP HSPH1 JMJD6 PTPN2 SLC10A1 INPP5A ICAM1 GEMIN2 GREM1 FDFT1 HVCN1 ITGAD HP1BP3 GNL2 MRPS2 IFI30 GLO1 N4BP2L2 KLF5 HYAL3 MEX3C IFRD2 ITSN1 GALE GTF2H5 IDI1 FBXL17 CSTF1 MEN1 FRYL HABP4 LSM14A FOXK1 FAM177A1 LCORL FBXO30 GRK2 LARS2 FMR1 IDH3G HIRIP3 KLHDC3 HYPK MRPS34 IKBKE HMGN5 GOSR2 GSS GGPS1 MCF2L KIF3A PIPOX KRT18 IL13RA1 GTF3C5 GLS GTF2B GMDS GSTCD MYC GTPBP2 LTB4R2 MAPK1 NLRC5 HAUS5 LMO2 LINS1 GORASP2 PXYLP1 EXOSC5 GLRX2 IFT43 IFI35 INCENP GPR68 GALK1 MLEC HNRNPA0 IDNK KLHL36 MCEE HMGCS1 IGSF6 GFI1 EMP1 LEPROTL1 KBTBD11 HMGCR GNA13 IGSF9B HMGN3 LASP1 MAP7 IMPACT LPAR6 LUZP1 SNPH MARVELD2 PHLDB2 GNA12 GLA IL12RB2 IDH2 KRIT1 IRF4 JKAMP FRMD5 LGALS4 HLA-DOB KLHDC1 HIVEP2 GCLM HLA-DQA1 MACF1 GCA KRT1 FRG1 PDZD2 HRAS HPCAL1 P2RY14 GLRX HLA-DOA GEMIN6 DSTN IPO5 GNG8 IKZF3 CMTM3 JUP JAK2 GPR171 OS9 ME3 HEG1 FBXO11 ING2 HMBS LTK ZNF157 GRAMD4 KLF10 MAD1L1 NUDT16 TNFSF12 KLRK1 IRF2BP2 ITGAV MPIG6B GEN1 GCNT1 GOLGA7B E2F8 HMBOX1 CLCN3 PQBP1 HLA-B HCK IFI44L GPR84 SATB1 IFT172 LITAF SIRPB1 KLHL24 LYPLA2 JUND GALNT10 IGFBP7 NF2 ITGB7 GRN MEPCE HCFC2 IPO11 SENP8 MFAP3 MX2 HARBI1 KCNAB1 IMPDH1 MED22 KIF14 GINS1 GCLC SVIP HSH2D PRKCA EVL MCMDC2 MRS2 PXN HLA-DMB MORC4 MRPL48 FPGT IFT27 MAN1C1 LIPT1 GNAI2 GPN3 FRMD6 HSPD1 GSTM4 GINS2 RBM25 HAL LGALSL HMGB3 FOS LRPAP1 FOXN2 KIF3C GNPTAB NDOR1 GANAB FBXL16 HEMK1 IGFBP4 IKBKB GUCD1 GPD1L SLC71A2 GPR157 IMPA2 ISCA2 RASD2 IRF2BPL GSDMD GSTP1 GSN DLGAP5 HACD3 TSPAN6 FAH IL18RAP GZMA GPSM2 HSP90AB1 IRF8 INPP5K GPR132 HSDL2 GLB1 H6PD LMO7 IL1RN MARF1 HCST HEBP1 KCNK7 ICA1 KLHL27 IL15RA LARP1 IPO13 ID1 ZSCAN20 LFNG LTBP4 HNRNPAB PDE4D HERC2 GYG1 GMNN ITGB1 MED19 HDAC6 IGFLR1 LAT2 HYOU1 HDLBP LANCL2 HECTD1 ING1 HNRNPC MAP3K5 IFNLR1 HAUS4 OGFOD1 DRC9 IRGM EPHA4 MRPL19 NEK4 IL7R HMCES GPR65 HLA-DRB1 INPP5B DOCK5 FLT4 HYKK MAP3K3 GTF2E2 MAPK14 IER5 IL10RA ID3 GCC1 KPNB1 SRGAP1 HPS3 POLL GFOD1 LRRN2 KAT2A MAK MAPKAPK2 RNF207 HEBP2 ITGAE HBB GNPDA1 GOT2 CXCL2 NUMA1 IGFBP6 GOLIM4 ICE2 HELLS HACD2 FSCN1 INO80E FRAT1 PTPN12 ITFG2 SH3RF3 FKBP7 MIF4GD IL17A KCNH2 IMMP2L LRBA HPRT1 RHOU IP6K1 KNOP1 HSBP1L1 FBXO9 KCNA3 GPHRA GK GZF1 IREB2 HMOX1 HSD17B6 SKAP1 GTF3C6 LAPTM4B GIT1 HOOK2 HADH IFIT1 FBXL6 ERP44 KLHDC2 HLA-DPB1 SLC5A2 LUC7L3 GTF2IRD2 IFNG JPT2 LYST GNG11 ISG20 MAPK6 FUBP3 GON4L IFIT2 IFT20 MPP1 IFIT3 ETFB HNRNPUL2 GPR34 OPLAH KLHL21 KMO GOLPH3L NFU1 FBXO4 LACC1 PDE4B LBH HNRNPU FAR1 IBA57 HDAC4 SLC16A11 FNIP1 HPGD FOXO4 HUWE1 KANSL2 ID2 HAUS8 ITPRIP INTS7 ITGA5 IRF7 IMPDH2 GRPEL1 INSIG1 HAX1 HSD17B12
Column: BLOODA_ADV-2025-015894-mmc3.xlsx-Gene_Sets-Unnamed_65

Genes (687): GCFC2 HDDC3 SFXN2 IL12RB2 PHF5A GNPDA1 HERPUD1 KBTBD11 GALT MAF KLF5 KCNA3 ICE2 IFITM1 MAPRE2 ETFDH FCHSD2 ITPR1 METTL22 NUMA1 MGAT1 HELQ LYST IFRD1 IGFBP7 KLF10 MINDY2 HPS5 INPP5F GPN3 GIMAP6 MLLT6 MCM10 GNB4 HSP90AA1 HLA-B IQSEC1 NFKBIB OSBPL7 MRPL42 MBD6 LRIG2 HELZ LILRA1 HK3 MRPL24 SUSD2 SLC2A13 HTR2B CTBP2 LIMK2 JUNB CNPY4 HLA-C LMO4 KDM2B KCNH2 HTRA2 IMPACT ITK ETF1 HOPX ID3 HSPA6 FADD HLA-DMA GNPNAT1 IFT74 F13A1 KLRK1 KLF4 LPCAT3 GBP4 IL27RA KCTD11 INPPL1 MAMDC4 FAM234A GCNT1 INSIG1 IL5RA GPR68 GLO1 SLC67A1 IDH2 LRRC19 GPANK1 IL32 KLHL3 GMNN IPO4 HSPE1 FASLG IL6R GDI2 GRAMD1A MAP4K5 LTV1 IL18R1 MKRN1 ILF2 PGAP1 LHPP IKZF5 FBXO25 LGALS9B MSL2 KLHDC2 MDFIC HEXIM2 GTPBP6 IL12RB1 ITGA2 GLA IL4R NCKIPSD MAGEE1 GIGYF2 LPAR2 MRPS18C INF2 GPR137B FAF2 GNPTG OGFOD3 LDLRAP1 LRSAM1 MTR OSBP RAB11FIP5 SLC39A14 GTF2I CPNE3 JOSD1 GFER HSD17B7 ELL IFIT2 IL10RA QTMAN LYN EIF4EBP2 ITGB1BP1 HLA-DOB ITGAL HPCAL1 LINS1 GPR146 HEATR6 HCLS1 JAKMIP2 ING1 KDM2A TUBGCP5 HP1BP3 GSPT2 MAU2 RAB4B GALK2 SWAP70 SCML2 SCARF2 IRF4 HINT1 GNA15 HDAC3 KLHL27 GATC SLC12A7 RNF212 ITCH HBS1L KIF1C IFT81 RGCC HAUS3 GNL3L MAFG KDM7A LPXN HLA-DQB1 GTF2E1 FLI1 HMGN3 HS6ST1 IP6K1 HIF1A GTF3C3 PURB ITGAE GEM HSPA13 PLAT HMG20A MAD2L1BP GPR65 HDAC2 GCH1 HEG1 SH2D1A IFT43 IL17RA HERPUD2 LUZP1 SLC4A5 MED23 GAB3 JADE1 EVI2B GSN LCLAT1 CYTH2 IFNG KCTD13 KPTN IL4I1 JAK1 IFT57 HEBP2 JARID2 LCK GRPEL1 HECA GPI MAT2B MRPL40 PALLD RICTOR GLMN MEMO1 COMMD7 FEN1 KLF11 SLC33A2 MAEA P2RX7 RMP64 IGFLR1 HIVEP3 GPM6A IGFBP3 ITFG1 HMCES IKBKE IL7R GYG1 MRPL52 GABARAPL1 ISG20 IMPA2 LEPROT IL18RAP HDAC6 HDGF IBA57 LUC7L3 HLA-E HCK GGT1 FPR2 LY6E SGPP2 GNAI3 MFN1 IFIT3 GLOD4 LIPT1 HSH2D GINS2 MRPS27 PRPF38A MBP HSPA1A KLF2 GCK JAML LSM7 HERC1 MRM3 SNX3 HIC1 GIPC1 INPP5A KRT1 HPSE LPAR6 ISCA2 HSPBAP1 ITPRIPL2 DHX58 IRF8 GNAS FASTKD3 HMMR GUCD1 FUT8 MRPL14 EREG NPTX1 MESD KIAA0930 FNTB GTF3C2 NDFIP2 METTL3 KAT7 GPD1L INCENP IL1R1 MCF2 FOXM1 IFI30 KDM1A INSIG2 RASGRP3 LAPTM4A ITGAM KMT2E MAP4K3 PINK1 FOXN3 GGH KLF13 HIBCH PTPRJ GOLPH3L MPZL3 KHNYN INTS6L JMJD6 IGF1R HEXIM1 HLA-DMB NPC2 THOC6 HDHD3 IL2RB PRKCZ OXT IRF7 GTSE1 TNNC1 GPR160 MAN2C1 JAZF1 HNRNPU PFN2 GCC2 SYN1 IL11RA GMDS IRGM IDE GNG5 IL17A HNRNPH1 IDH3B GTF2H2 MTFR1L RLN2 FGL2 LSP1 FZD6 MAP1LC3A HAT1 SLC10A1 HADH FNTA LTBP2 KDM3A RPAP1 KMO GNAO1 TPPP GLYR1 LSM10 GNL2 LCP1 IL2 HLA-DQA1 FAM89B MAVS IGF2R HMOX1 MPLKIP NKIRAS2 ITGB2 PIGK HSBP1 MAPK6 LRRN3 FAR2 GZMB KLHL11 SLC75A1 IST1 ZNF853 HEXB GPATCH2 GPX1 GOLGA4 RBM39 JMJD1C MAL NAF1 HLA-A GGCT LAT2 EEF1AKMT1 FUBP1 IL1B HOMER1 GTF2IRD2 ZNF778 LATS2 LPIN2 GTF2B KLHDC3 ID2 PIK3C2A RTN1 ISG20L2 SLC39A1 GK HMGN5 ITGA6 GUSB GCNT2 GMPPB LAMA2 LAIR1 ICMT GIMAP7 GCSH G6PD KCNN4 MYLIP HGSNAT EDEM1 HAGH PAGR1 HEXA MRPL21 LRP6 GLT8D1 GZMK LACC1 SPTLC3 HDLBP ITPRIPL1 HYI MBTPS2 TCIRG1 GRAMD4 GRSF1 HSD17B11 IL10 STOML1 LANCL2 NKX3-1 JAG2 NAP1L1 ITGB7 MAPK13 GATA3 FCGRT MRPL27 HELLS IER5 GZMM ISY1 FBXO8 GCLM GORASP2 MTF2 STK16 HIGD1A GTPBP4 KSR1 KCTD7 GTF2H4 GLG1 SNED1 HDAC9 GNAI2 GPR108 ITM2A FBXO4 DMTN GALNT2 HSPA9 LONP2 NPAT FLOT1 MYO5C HAX1 HIPK3 ITGA5 MTSS1 JUP NCALD GM2A GRAMD1B GPR171 HPS3 MAP1LC3B LGALS3 HADHB HNRNPA3 MALSU1 METRNL KIT MATR3 IFT172 VTN INTS6 GAS6 HMGB1 RPL27A LAMP3 EMP3 GRN PAG1 HACD2 GPR35 GCSAM ICE1 LTBP3 GEN1 ILF3 GPR34 GRAMD1C FBXO22 NFIC GSTO2 LRRC1 MRPS2 DSTN FANCD2 ITGAX HSD17B10 HJURP P2RX5 GRAMD2B GOLGA7 GEMIN6 LASP1 SLC25A12 MED9 FYN CNNM4 RAB31 FDFT1 RNF123 HERC3 MYCBPAP ING4 HLA-DOA GABARAPL2 NIPBL KPNA4 MGAT4A GTF2A2 HAUS1 MAN1C1 HDAC10 MRPL46 HAUS5 GAPVD1 IFT20 GMPR ITGA4 HNRNPA0 GALK1 HOXB4 GSTZ1 IL13RA1 KLF7 HMGB3 HMBS GSTP1 LAS1L GRB2 LSR IFI44L IFT52 ICAM1 MOV10 GMCL1 KIF2C GPA33 IKZF4 MAP3K8 IGBP1 FPGT HABP4 MLLT11 LIG3 IER2 SFXN5 IFNGR1 LPCAT2 IFITM3 LGALS4 IFI27L2 KRAS IMP3 IGSF8 IPCEF1 KLF3 PSMD14 SNX13 GIMAP4 KLHL28 MT1E IL15RA QDPR IRF9 NABP1 ITPRIP KPNA1 MEF2A MARCKSL1 IDI1 GTF2E2 LCMT2 KHK DNAJC1 IL6ST MAP7 IDS GTPBP3 LNPEP GMPPA HIVEP1 HSPBP1 EOMES IRAK2 IL16 JMY HTT IREB2 IRF5 MANSC1 MICAL2 MXD1 MAPRE1 KEAP1 IFI6 FEZ2 IFRD2 KLHL24 IL18BP LONRF3 KHDRBS1 GINS3 GPR155 HIVEP2 NR4A3 HNRNPDL GINS1 GYPC IDH3A GALNT11 RAB9B IFIT1 NAP1L5 LAG3 GMFG GIMAP8 KPNB1 IFI27 HVCN1 MDH2 MBOAT1 LFNG ITGAV JUND PCBD1 MAP2K2 LAMTOR2 LRG1 IGFBP6 KCP MYDGF MED13L HACD3
Column: BLOODA_ADV-2025-015894-mmc3.xlsx-Gene_Sets-Unnamed_66

Genes (707): PNRC2 KIAA1958 PLD2 HLA-DMB KLF4 FASTK HIRIP3 HMBOX1 NAMPT SLC7A5 MAP1LC3A HSP90B1 PRPF6 JAM3 ISG20L2 MST1 LPGAT1 KLC4 GLIPR1 GPR18 IL10 PTPRO KYNU IL7R FBXO9 GPX2 HDAC5 LETMD1 KRR1 HNRNPA1 KAT2A KMT5B HABP4 MAP7D2 IKBKB INPP5E GGCT GAPDH SLC26A11 GTSE1 PGGT1B HINT1 IL5RA RAB11FIP5 KDM8 TRAPPC2L MAPKAPK2 GTF2H4 MYADM IL4I1 HSP90AB1 MRPL55 HACL2 LTBP2 SPC24 IFT80 IRF6 IKZF1 GPATCH2 LAMP1 OSBP2 IFIT2 KCNK5 LMO4 HMGN3 MCCC1 HK3 GSDMB GADD45B MTREX KYAT3 LDHA LGALS3BP HFE IDH2 GORASP2 PLA2G4C ITPRIPL2 LAPTM5 MIB1 GIN1 GNG5 ITGA3 IL21R KCNA3 KCNMB4 IL27RA LHFPL2 GRK5 IL1B LARP7 MAJIN PKM LGALS4 MRPL42 IFIH1 MACF1 GOLGA3 MYO7A RASGRF2 ISOC1 GPR68 HPS1 HPGD LIPA HSPA1A GNL1 FAM89B IL12RB2 MAPK8 IDI1 IVD MNT ICA1 HLA-DRA NME6 HCK JPT1 IL18BP GNPDA1 MFAP1 IL15RA FOXRED2 RAB30 LILRB1 ITGA4 JMY INPP4A FHIT ILF3 IL23A MBOAT2 HDHD2 HINFP MFSD1 ELOF1 ITPRIP GPR155 HYOU1 JAKMIP2 MAP4K3 IDNK GRAMD4 MYO6 HELLS MCMBP GPAT4 FLCN RNF145 IMMP2L SLC41A1 GABARAPL1 PIPOX NTRK1 KLF2 HSD17B11 HNRNPA0 HLA-A KPNA3 PAIP2B NIPA1 LIN9 HAUS7 KEAP1 GNG4 MAP7D1 H6PD MED27 NDUFAF7 GFI1 LTBP3 HAUS4 HMOX2 SELENOP LAPTM4B KLHL22 FRMD4B LARP1 GCA GPN1 INPPL1 LY86 GRAP ING3 EID1 TEF HGS KANSL2 GPD2 MYLIP HK2 HS3ST3B1 FASTKD3 GANC ERH MVP HADHB NINJ2 GORAB INPP5K KANSL1L LRRC8B HTRA2 MTMR4 GPR84 FBXO6 GPR180 HACD1 CTSW JADE2 GKAP1 IGF1R IER2 ICE1 GLA RGS10 HIBCH RBMS3 NEIL1 IFRD2 GLRX LPCAT4 IFT88 MAN1A1 GSTA4 HECA GPI GZMA IFNGR1 INPP5B LDLRAP1 COPG1 IGFBP7 PICK1 HLA-DOB HLA-DOA MCTP1 ISG20 KIF3C RNF175 GIGYF1 MIER2 HMGXB4 GFOD1 MALT1 ITGB2 NRP2 JADE1 IFNLR1 DNAJA4 IL17A DAD1 ITGA5 FHL2 IL13RA1 LONRF3 IRF3 IL4R GZMK MT1X KLHL12 SLC25A3 IL18R1 KRT1 GIMAP4 GTF2H5 NCS1 GSR EZR USP28 HDAC3 KTI12 ITGA2 FBXL17 ING2 LUC7L3 ITGB7 IFT140 ING4 MRPL48 IFT74 TIMM23B HSD17B4 GNG2 HACD2 NEDD4L TCEA2 GINS1 FKBP5 NFYA MBD6 LRRC8D FLI1 IVNS1ABP SPATS2L MCM2 GLRX3 MANBA GTF2A1 GDI2 ILF2 IDH3G KLHL24 MPG GPATCH4 GRK3 NCF1 IFI35 FBXO31 KIF14 ST8SIA6 LAMP3 EEF1AKMT1 JUP HIVEP2 ITPK1 LPIN2 IRF8 HBB ITGB1 METTL2B ID1 GLUD1 GART HLA-E LMO2 HAGH MBP KLHL11 MAPRE3 QKI LPAR6 HOMEZ IL10RA GNS IFIT5 GYG1 EPHX2 ICAM2 RPP25L KDM5B E2F8 HK1 IFT52 ITGA2B KRIT1 MIF NAA50 MVB12B RPS24 HBS1L PARN HOMER1 KIT IL17RA SNRNP40 PIGP GTF2F2 IBA57 SAMD10 GALNT3 ITGA6 HADHA MIEF1 GTF2I HLA-DQA1 MLF1 KPNA2 GFOD2 HMGN5 KHK HMGB2 INPP5D KCNA2 PLD1 SMAD9 HGH1 JHY LEPROTL1 LRRC40 IFI6 HAX1 IFI27L2 JUN IL2RB HCST IMPACT ICAM1 IFIT3 MCM6 SMIM3 FOXN2 HACE1 KIF21B MLLT11 LSM12 GNL2 IL2RG MEST LEF1 GRAMD2B IGHMBP2 HEXA IFITM2 GFM1 TIGD5 FLOT2 GNB4 GPR108 HSF1 IKZF2 FBXO44 KIZ JMJD1C COMMD7 ISG15 HADH FUBP1 INTS5 MINK1 FEN1 ERRFI1 RAB5C KDELR3 GK GUK1 KANK1 IFRD1 MCM5 TOP3A ITGAM LARP4B HAGHL LCLAT1 SLCO3A1 HNRNPLL LRCH1 HLA-B HSD11B1 NR1I2 MSL1 MTPAP MRPS18A GFPT2 LY6E GSTO1 PAPOLG LRPPRC MAPRE2 LRP6 MRPL30 KIAA0040 GPR34 WASHC3 LRIG2 HMGB3 HAUS6 GAS6 GPM6A HSPA1B SERPINF1 HMG20A PSTPIP2 MCOLN2 GSE1 MAGEE1 DLD HIGD2A KLRK1 HIF1A KIF1B LITAF LGALS1 GRSF1 ERP29 GALNS MAL MAFK PLEKHA8 HEXIM2 ETNK1 HGSNAT MRPL49 SEC24D COASY GPCPD1 GCNT1 HCLS1 HNRNPC KCNH2 IL6R GTF2E2 TRAF1 GM2A IRF2BPL JRK HINT3 NAA20 LGALS9 HSF2 RNGTT ME1 LARP1B KIF4A HAUS1 IPCEF1 HLA-C IDH3A ITGB4 KLF7 HLA-DQB1 GSTP1 INTS2 MAP4K1 GMPPA GINS2 HEXIM1 SHISA2 STK25 ISCU HIC1 MRPL11 JUND IL16 GSAP IRAK1 MCAM GRAMD1B MFAP3 MED13L GNPTAB MTERF4 HSH2D IPO11 MTRF1L ING1 MAP3K3 SHISAL2A MPND LBH JAK2 HSPA9 HPS4 NR2F6 KLF13 HELZ2 GAPVD1 DNAH17 MECR INTS6L GNPAT JUNB GCSH HNRNPR KSR1 GNA15 ITM2C GMDS EVL IQSEC1 KLHDC10 FTSJ3 JARID2 KRT72 GMPR2 LRPAP1 IAH1 FRMD6 IPO5 LRRC42 KMT2E MAPK14 RIPK2 MAGED1 FOXO3 JAGN1 ICE2 KDM7A LRRC41 MBNL3 IFNAR2 FAM111A IZUMO4 SHOC2 HACD3 MCTP2 NIN IRF7 CRBN HERC1 LIPC HDHD5 GCNT2 MCOLN3 GSPT2 SLC71A1 IL1RAP ISY1 KRCC1 HNRNPUL2 SLC16A5 GGA1 LYRM4 PDE6A MRPL2 MBLAC2 PAK3 EPM2AIP1 IMP4 GPR160 LDOC1 SLFN12 HPDL MMD LGMN NRIP3 TDRD7 IFI27 LGALS8 RPL31 PCIF1 IKBKG GRINA HSPE1 GOLGB1 OAT HSP90AA1 GPR132 MED17 GOLGA7 GPSM3 IGBP1 INO80D HDHD3 IRGM GYS1 ID2 KDM1A MED8 LCK MTFR1L QTMAN ME3 GTPBP10 IDE INTS13 MAPK8IP3 KIF3B SARDH GOLT1B KANK3 ITGAL MSANTD4 GDPD5 KLHL7 HHEX P2RY11 GPBP1 HEMK1 IL1R1 FUCA2 IFNAR1 KCTD6 HEATR5A RBMS2 JAZF1 MCUB ID3 MMP25 IKZF3 NPL HEATR1 GLB1 LYPD3 HIVEP1 GMNN TAP2 IER3 GBP1 IRF1 GPR19 IRF9 INSR ILK GTPBP4 L3MBTL2 GNPNAT1 ITM2A GIPC1 GTF3C5 MRPS9 FDPS GZMB MRPL46 LSM14A GPRASP1 IER5 KLHDC1 FGD2 MCM3AP HMGB1 HLA-F HACD4 JMJD4 MINDY1 GPR171 NKX2-5
Column: BLOODA_ADV-2025-015894-mmc3.xlsx-Gene_Sets-Unnamed_67

Genes (701): ITPR2 IRF8 LGALS3 IL6ST PGRMC2 HNRNPA3 ITGA10 IL24 JARID2 GZMB GATA3 ITFG2 MEIOC MAP3K1 MRPL58 HACL2 HNRNPU HERC1 HERC4 GRAP2 GPR35 MAN2C1 JADE1 KLKB1 PFN2 STAG3 PPM1M HEXB FASLG LONRF1 HELLS HNRNPAB SLC25A28 GPI DOHH HIVEP1 ISG20L2 CXCL3 HAUS5 GNGT2 HJURP EXOC4 HHEX MAD2L1BP ZFP57 LMO4 MAP4K3 MAGEF1 HLA-DRB1 IL12A HERPUD1 HELB GPR137B NIP7 GPATCH4 CHD2 INPP5D GPRASP1 HIPK2 MCFD2 HIRIP3 INVS MYL6B HK2 IFIT3 GLA IRF4 MEFV HSPA13 GOSR2 INTS2 NAAA PANX1 HS2ST1 KLHL12 METTL6 HIP1 ST6GALNAC1 ITGAM MAPRE2 LAPTM4A MED6 SUSD1 ITM2B GPR171 GCH1 MDC1 KPNA2 INPPL1 LBR IMMT MAPK9 GCAT NUP62CL MID2 SPDYA NANS HIGD1A IFI16 IDUA ISOC1 FIBP ITGAV NPR2 HSD17B4 INTS7 GLB1 GGH LTBP3 JRK KCTD17 FUCA1 GOLM1 GPN3 RDH16 SGK1 MYL6 LRIG1 IRAK3 KCNK6 IFIT5 DMTN HAX1 IDI1 GPR108 NUDT16 ITSN1 IFNAR2 IER5 LGALS1 KHDC1 KIAA0319L MRPS15 LYST LOXL1 GDI1 GIMAP6 KAT5 TMEM168 LAMP2 HAUS3 HIF1A KAT7 GABARAPL2 MFHAS1 GSTCD KHDC4 MYB GDPD3 JAK3 RAI14 STARD3NL GLIPR2 NOP9 NCBP1 GYG1 IFIT2 IER2 PIP5KL1 KMO IVNS1ABP GOLGB1 NSMCE1 LMLN HSPA1B SLC30A7 FPR2 HIPK1 IRF7 IQGAP2 MLXIP FBXO8 MTSS1 MAP3K5 MAP1LC3A MAPRE1 IL7R KCNQ1 DUS1L ID2 MYBL2 GKAP1 HPF1 HERC6 MOCS3 HDDC2 LRRK2 KCTD10 IL2RG HTT GZF1 HSPE1 GINS2 HBEGF QTMAN ISCU IREB2 RPS6KB1 IGSF8 MFSD8 HNRNPK METTL1 HNRNPDL JOSD2 FAM110A KANSL3 LAP3 LPCAT2 HSPA14 HDLBP SFXN5 INSIG2 HBG2 IL1RN HERC3 LCK MIS18A MAFK HDGF IGFBP3 IQSEC1 PACS2 GHITM MOB2 HMGB1 HGH1 KIAA0513 NDRG3 PXMP2 IGHMBP2 HLA-DRA EIF4EBP2 IFRD2 HMGN1 IGFBP6 IL4R SLC25A46 KLHL2 GORASP2 SMAD7 PDE4DIP RBL2 MCM7 HS3ST3B1 HSD11B1 MTA3 GPX1 KLF7 NRIP1 INTS3 GNL2 FLT3 MAP4K4 IL2RA HMGA1 MPST MAF LACC1 METTL22 LARS2 GUCD1 GTPBP4 KIF23 ITGA6 GPN2 GOT2 GINS1 HMGB2 LTA GPR160 GIMAP4 HSD17B10 IQCE GNA13 HAAO RBPMS GALM LARP7 KLRC2 TET3 ETV6 HSF5 HMOX1 KCNAB2 GPX3 ITPR1 NDUFB10 IFI27 SEC61B HSPD1 LRRN3 NLRC5 LRRC59 IP6K1 IKZF1 MEF2A GEMIN6 LAMP1 LAT2 MSL2 MAN2A1 TEX12 INPP5K HMGCL IMPA2 NR1I2 KLC4 MRPL28 LRP6 KRIT1 GMNN KLC1 KAT2B GALK1 LGMN GCSH NSMF HPGDS IL17RB IGBP1 GNPAT JMJD6 METTL3 LIMA1 HSPA8 MED19 IFIH1 ITPRIPL2 GLDC ROBO3 MOK KLRD1 MCTP2 JAML METTL21A EMP1 LRRC14 HECA LUZP1 PCBP1 HLA-A INCENP KIF21A GABPA HMGCR IL2RB HSD17B12 HSD17B11 LUC7L2 MTG1 IGF1R GREM1 KCNK5 FKBP3 GON7 IDH1 GRPEL2 IL6R IQCC HNMT MTMR9 JUND IFI30 ITPK1 LDLRAP1 IL10RA LZTS2 HADHB MDH1 LGALS9 IL18RAP ITFG1 KLHL21 KCTD20 HARBI1 LLGL2 LZTFL1 KIT ING1 GPR183 PIWIL2 KAT2A IPO11 GRAMD2B TLE1 IPMK JAK1 GRB10 ICOS HNRNPH3 IFT122 MPZL3 ING3 FAM133B MAML2 LEKR1 HHAT MAIP1 LPGAT1 FRG1 HMBS GLMP MRPS27 GPR132 INPP5A SLC43A2 TRIM37 HIBADH JADE2 SNX3 STRN3 FTO MAF1 FAAH SIN3A MED20 ITGB1BP1 ITGAE LMNA IFNGR2 EXOC3 IKZF3 NKX2-5 JCHAIN FCRL1 LCP1 COIL GCLM KLHL27 GBP4 GFOD1 IL17RA MYO6 KIAA0753 FIG4 IFT88 IFRD1 LRRC47 IGF2BP3 LEF1 KIF21B MICA RNF31 GUSB KTN1 NPM3 MRPL48 LTA4H HEXA IFITM1 ITGAX LDHB HES1 MRC2 MNAT1 GZMH MRPS25 LY75 GRK5 IFITM3 IRF2 FNDC4 KAT6B HSPH1 KCNK12 GTPBP2 LDLR JUN RNF213 MYD88 MALT1 HACD1 HM13 PCSK5 IL2 SLC25A36 ISCA2 HNRNPA1 NAT9 MZB1 INIP IKBIP KIF2A INSIG1 CREB3L4 MLST8 ISG20 HDAC6 OSGEP MEST NACC1 KRR1 MOAP1 SMARCA1 RAB25 MCL1 HECTD3 GTF3C6 LYN HAUS4 LSM10 KLHL25 LSM12 LRRC8D M6PR METAP1 ZCCHC18 MED13 IL11RA RBM14 TLCD1 LPIN1 F5 HSPA4 JMY MARF1 KNOP1 IL18R1 GPR34 PIK3CD KLF10 GRAMD4 GZMA JAKMIP3 MBOAT1 KPNB1 NUB1 HMBOX1 IRGM GLUD1 LIG3 COTL1 GZMK LRIG2 IRF1 HMMR KLRG1 IRF5 IER5L RSAD2 HOOK2 HMGN3 RAB5B PLEKHG1 ENTPD1 IGFBP4 HOOK1 MSRA GLRX GPA33 MINDY2 PLEK GNA11 MTM1 NUDT12 SESN3 NPEPPS PLEKHG3 POMGNT2 ITGA3 JUNB IKBKE HLA-DOA GTF2H1 RGS13 IRF9 HSF2 GINS3 HNRNPF MPHOSPH9 MTERF1 MAX GPAT3 KCNA3 HMOX2 GRK2 MCOLN2 EXTL2 GSDMD GATAD2A IL15RA KANSL2 TRIM69 GNPTG KHSRP METAP1D H6PD NIM1K KLHDC3 GDI2 GRK6 GAS6 TNF GLOD4 MYO7A LAMTOR4 GMPS PC S100A13 KDM7A JAG2 HLA-DQB2 ECH1 HLF MKKS HMCES HLA-DPA1 ITPRIP HDAC5 ITGB2 LGALS3BP IFNGR1 KBTBD2 FRMD4B MR1 KMT2E MPP1 KLF2 LYSMD2 MCEMP1 HDAC2 IRAK2 ITPRIPL1 KHDRBS1 SNAPC4 KDM6B HID1 SPG7 MED27 DCAKD LAT NECTIN3 FEN1 KLF3 KLHL11 HEATR1 LY86 HOXB2 GPRASP2 IL21R HCLS1 RAB15 GSTM1 LIPE GBP2 IFI44L MLF1 IMPDH2 HBS1L HTR2B GTF2H4 FUT4 IL13RA1 GPSM2 ITIH4 GLMN EZH2 ICE1 GRK4 IRF2BPL KCNN4 INTS8 TGM1 IFI35 LYL1 GLRX2 NAGPA IPO5 HCFC1 GSN TP53 GPD2 LITAF LAMTOR2 LILRB3 HEATR6 FBXW7 LSM1 GLIPR1 HNRNPLL MED14 PDE6B MATN1 JMJD1C HOMER3 HPS4 ISG15 HTRA2 MIER1 HLA-E NCKAP1 IST1 LHPP IFIT1 KIFC3 POFUT4 RABEP1 ITGA4 GNB1L PLK2 IRS2
Column: BLOODA_ADV-2025-015894-mmc3.xlsx-Gene_Sets-Unnamed_68

Paper: PMC12305223 (part 10 of 27)
